Paper: PMC3208622 (part 2 of 3)
Gene lists read by software from the paper's tables and supplementary files (Rummagene). Names were converted to human gene symbols, whatever the organism studied; row order is not kept.

Column: pone.0027355.s005.xls-SKBR3_Genes-Unnamed_0
Genes (1445): AASDH, ABCA3, ABLIM1, ABTB2, ABTB3, ACAD11, ACADSB, ACADVL, ACER3, ACLY, ACOT13, ACSF2, ACSL5, ACSS2, ADA2, ADAMTS5, ADAMTS6, ADAMTS9, ADCK1, ADGRA2, ADGRA3, ADGRE1, ADGRG1, ADGRG6, ADGRL1, ADGRL2, ADI1, ADIRF, ADM, ADRB2, ADTRP, AEN, AFP, AGGF1, AGO2, AGPAT3, AGPAT5, AHNAK2, AIG1, AIMP2, AKAP12, AKR1A1, AKR1B15, ALAS1, ALDH1A3, ALDH5A1, ALDH7A1, ALG10, ALPK1, AMACR, AMDHD2, AMMECR1L, AMN1, ANGPTL4, ANKRD10, ANKRD12, ANTXR2, ANXA2R, ANXA6, APOBEC3B, APOBEC3G, APOL1, APOL6, APOM, ARHGAP11A, ARHGAP19, ARHGAP42, ARHGEF10L, ARHGEF17, ARHGEF26, ARHGEF39, ARHGEF6, ARL15, ARL4D, ARL5B, ARL6IP5, ARLN, ARMCX3, ARMH4, ASB1, ASB13, ASB8, ASF1B, ASIC1, ASPM, ASS1, ATAD2, ATF5, ATIC, ATP10A, ATP13A3, ATP6V0A2, ATP6V0A4, ATP6V1E2, ATP9A, ATXN1, AUNIP, AURKB, AVL9, AVPI1, B4GALNT1, BABAM2, BACE1, BAMBI, BARD1, BATF3, BBOF1, BBS12, BBS2, BCAT2, BCKDHA, BCKDHB, BCL11A, BDH1, BEND6, BEX3, BICC1, BICD1, BID, BIVM, BMAL2, BNIP3L, BOD1L1, BPHL, BPTF, BRAF, BRAP, BRCA1, BRD8, BRIX1, BST2, BTBD2, BTD, BTG3, BTN3A1, BTN3A2, BUB1, C10orf88, C11orf24, C11orf52, C12orf57, C17orf100, C18orf54, C19orf18, C1GALT1, C1RL, C20orf96, C2orf72, C2orf81, C3, C3orf52, C5orf34, C6orf52, CA13, CABLES1, CACHD1, CACNA2D3, CACNB3, CADM1, CALB1, CALCOCO1, CALD1, CAMK2D, CAMK2G, CAMTA1, CAND2, CAPN1, CAPRIN2, CAPS, CARD10, CARD8, CASP6, CAVIN1, CBLN2, CBY1, CCDC125, CCDC14, CCDC28A, CCDC68, CCDC86, CCDC88A, CCDC92, CCL26, CCN2, CCNA1, CCNA2, CCNB1, CCND1, CCNG2, CCP110, CCT6B, CD109, CD302, CD83, CD9, CD99L2, CDC25A, CDC34, CDC42BPB, CDC7, CDCA4, CDCA5, CDCA8, CDCP1, CDH13, CDH16, CDK19, CDK5RAP3, CDKN1A, CDKN1B, CDKN2AIP, CDKN2C, CDKN2D, CDS1, CDV3, CEBPB, CEBPG, CELSR2, CENPC, CENPE, CENPF, CENPI, CENPK, CENPL, CEP120, CEP152, CEP162, CEP290, CEP72, CETN2, CFAP263, CFAP300, CFAP69, CFAP96, CFB, CHD6, CHEK1, CHKA, CHKB, CHLSN, CHMP2A, CHST11, CKAP2L, CLCN6, CLDN1, CLDN14, CLDN2, CLDN23, CLHC1, CLIP2, CLIP3, CLK2, CLTCL1, CLYBL, CMPK2, CMTM4, CMTM7, CNIH3, CNN2, CNOT6L, CNOT9, CNTNAP1, COA7, COL18A1, COL1A1, COL1A2, COL7A1, COQ10B, COQ5, CORT, CPA4, CPEB3, CRADD, CREB3L4, CREB5, CREBRF, CRELD1, CRIP2, CRISPLD1, CRISPLD2, CROT, CRYAB, CRYL1, CRYZL1, CSGALNACT1, CSRNP2, CSTPP1, CTH, CTHRC1, CTNNBIP1, CTNS, CTPS1, CTSV, CTXN1, CUL7, CUX1, CXCL2, CXCL8, CXXC5, CYFIP2, CYP1B1, CYP27C1, CYP2U1, CYP51A1, CYRIA, DACT1, DCAF6, DCAF8, DCDC2, DCLK1, DCLRE1B, DCUN1D3, DDAH1, DDIAS, DDIT3, DDX11, DDX21, DDX60L, DECR1, DECR2, DENND2A, DENND2B, DEPDC1B, DEPDC7, DFFB, DGAT1, DGKI, DGLUCY, DHCR24, DHCR7, DHTKD1, DHX32, DHX33, DHX40, DIAPH2, DIXDC1, DKC1, DLGAP5, DNA2, DNAAF11, DNAJB13, DNAJC25, DNAL4, DNASE2, DNM1, DNMBP, DNMT3B, DOCK1, DOCK11, DORIP1, DPCD, DPP3, DPYD, DRC4, DSCC1, DST, DUSP1, DUSP3, DUSP4, DVL3, DYNC2LI1, DYNLT2B, DYSF, DZIP1, DZIP1L, E2F1, E2F7, E2F8, EBF4, EBP, EEA1, EEF1AKMT1, EFCAB7, EFEMP1, EFEMP2, EFHC1, EFHD1, EFNA1, EFNA4, EHBP1, EID3, EIF2AK2, EIF4EBP1, EIF5, ELFN2, ELL2, ELOVL6, EMG1, EML1, ENDOD1, ENG, ENGASE, ENOSF1, EPB41L1, EPHA2, EPHA4, EPM2AIP1, EPS8L2, EPSTI1, ERAP1, ERCC5, ERCC6L, ERI3, ERMAP, ERRFI1, ESCO2, ESPL1, ETFRF1, ETS1, ETV2, ETV5, EVL, EYA4, EZH1, F12, FADS2, FAM114A1, FAM169A, FAM229B, FAM234A, FAM234B, FAM24B, FAM78A, FAM89B, FAM8A1, FANCA, FANCE, FANK1, FARS2, FARSB, FBLN2, FBRSL1, FBXO3, FBXO32, FBXO43, FBXO9, FBXW9, FCSK, FDPS, FEN1, FGF2, FGF5, FGFBP1, FHDC1, FIGNL1, FIRRM, FKBP1A, FKBP7, FLCN, FLRT2, FMNL1, FMNL2, FNBP4, FNDC1, FNDC3B, FOLR1, FOSL1, FOXC1, FOXO4, FOXQ1, FOXS1, FTH1, FUT4, FXR1, FXYD2, FYN, FZD2, GAA, GABARAPL1, GABBR1, GADD45A, GALNS, GALNT12, GALNT3, GAN, GAREM2, GATA6, GATD1, GBP2, GBP3, GCC2, GCH1, GCLM, GCNT1, GDA, GFPT1, GGPS1, GINS2, GIP, GJA1, GLIPR1, GLIPR2, GLRB, GLRX, GLRX2, GLS, GLT8D2, GMPR2, GNAZ, GOLGA2, GOLGA8A, GOLGB1, GOT1, GPR137B, GPR3, GPR68, GPRC5C, GPT2, GPX4, GRAMD2B, GRAMD4, GRB10, GRPEL1, GRWD1, GSDMB, GSE1, GSTA4, GSTM4, GSTO2, GSTT1, GTPBP10, GTSE1, GULP1, GYS1, H2AC16, H2BC12, H2BC21, H2BC5, H3C10, HACD4, HARBI1, HAS3, HAUS2, HAUS8, HBEGF, HBP1, HCFC1R1, HDAC4, HGSNAT, HIBCH, HMGA1, HMGA2, HMGCR, HMGCS1, HNF1B, HOGA1, HOOK2, HOXA13, HOXB3, HOXB8, HOXD9, HPGD, HRH1, HROB, HS1BP3, HSD17B11, HSD17B6, HSD17B8, HSF2BP, HSPA1B, HSPA5, HTRA1, HYCC1, ICAM3, ID2, IDH2, IFFO2, IFI27, IFI35, IFI44, IFI6, IFIH1, IFIT1, IFT122, IFT140, IFT172, IFT22, IFT52, IFT57, IFT70A, IFT74, IFT80, IFT88, IGDCC4, IGFBP1, IGFBP5, IGIP, IL15RA, IL32, IL6, IL6ST, IMMP2L, INHBA, INHBE, INO80D, INPP4B, INPP5F, INSIG1, INSR, IPPK, IQCK, IRAK2, IRF7, IRF9, IRS1, ISG15, ISL2, ITGB2, ITPR1, ITPRIP, IVNS1ABP, JCAD, JDP2, JUP, KBTBD3, KCNMB4, KCTD1, KCTD21, KCTD5, KDM4B, KDM5B, KIAA0319L, KIAA0513, KIAA0586, KIF12, KIF15, KIF16B, KIF23, KIF9, KIFC1, KIFC2, KIT, KIZ, KLF10, KLF9, KLHDC3, KLHDC8B, KLHDC9, KLHL24, KLHL29, KNL1, KNTC1, KRCC1, KRT80, KRT81, KRT86, LACTB2, LAMA5, LAMC2, LAP3, LARP7, LCAT, LENG8, LETM2, LFNG, LGR4, LHFPL2, LIAS, LIAT1, LIF, LIMA1, LIN54, LIN9, LMBRD1, LNPEP, LONRF1, LRIG3, LRP12, LRR1, LRRC17, LRRC27, LRRC37A3, LRRC8C, LRRN1, LTBP2, LTO1, LUC7L, LUC7L3, LUM, LURAP1L, LXN, LYAR, LYPD1, MAD1L1, MAFG, MAGEB2, MAGED1, MAGED2, MAGEH1, MAGI2, MAGI3, MAK16, MAL, MAL2, MAN2A1, MAN2B2, MANBA, MANEAL, MANSC1, MAP3K1, MAP3K7CL, MAP4, MAP9, MARCKS, MARCKSL1, MASTL, MATCAP1, MATN3, MB21D2, MBD5, MBOAT1, MBTPS1, MCCC1, MCFD2, MCM3, MCM4, MCM6, MCM8, MECOM, MED10, MED11, MED24, MEGF9, MEIOB, MEIS1, METTL17, METTL9, MFAP3L, MFAP5, MFHAS1, MICAL3, MICALL1, MID1, MIIP, MINAR1, MINK1, MIS18A, MISP, MITF, MKI67, MKX, MLLT3, MLLT6, MLX, MLYCD, MMACHC, MMD, MMP13, MMP19, MOCOS, MON2, MORN2, MOSPD3, MOXD1, MPDZ, MPI, MPP1, MPPE1, MPV17L, MRAP2, MSH5, MSMO1, MSX2, MT1F, MTARC2, MTBP, MTERF2, MTFP1, MTFR1L, MTHFSD, MUC1, MVD, MVP, MXD1, MXRA5, MYC, MYCBP, MYD88, MYL5, MYL6B, MYLK, MYO5C, NADSYN1, NAMPT, NATD1, NAV1, NCAPH, NCBP3, NCEH1, NCOA7, NCOR1, NDRG3, NDST1, NEDD1, NEDD4, NEIL1, NEMF, NEMP1, NEXN, NFE2L3, NFIA, NFIB, NFIL3, NFKBIA, NHSL3, NIBAN1, NID2, NINL, NIP7, NIPAL3, NIPSNAP1, NKTR, NLRX1, NME7, NMRK1, NOC3L, NOCT, NOP16, NPHP4, NPNT, NR2F2, NRBP2, NREP, NRM, NT5DC2, NT5DC3, NT5E, NTN4, NTNG2, NTPCR, NUAK2, NUCB1, NUDT15, NUDT2, NUF2, NUMA1, NUP155, NUP35, NUP50, NXT2, OAF, OCEL1, ODAD2, ODAD4, ODC1, OLFML2A, OLFML3, ORC6, OS9, OSBPL2, OSBPL3, OSBPL5, OSBPL9, OSGIN1, OSTM1, P2RX4, P4HA1, P4HTM, PABPC1L, PACC1, PACS2, PADI2, PADI3, PAK1IP1, PAK4, PANX1, PANX2, PAQR3, PAQR7, PAQR8, PARP12, PARP9, PATJ, PAX8, PAXBP1, PCDHB10, PCDHB13, PCDHB14, PCDHB15, PCDHB16, PCDHB2, PCDHB7, PCED1B, PCLO, PCMTD1, PCNT, PCOLCE2, PCYOX1, PDCD4, PDE12, PDE6D, PDGFA, PDGFC, PDRG1, PDSS1, PDXDC1, PDZK1IP1, PEG10, PELI2, PER2, PEX11B, PEX11G, PEX2, PEX39, PF4V1, PFDN2, PFKL, PGAP3, PGRMC2, PHACTR4, PHF21A, PHF3, PHGDH, PHKA2, PHLDB1, PHOSPHO2, PHYKPL, PI3, PID1, PIGZ, PIH1D2, PIK3C2B, PILRB, PIM3, PIMREG, PINX1, PITPNC1, PKIA, PKMYT1, PLAC8, PLAC8L1, PLAGL2, PLAT, PLAU, PLAUR, PLCE1, PLCG2, PLEKHA2, PLEKHF1, PLEKHO2, PLGRKT, PLK1, PLK4, PLS1, PLSCR4, PM20D1, PMAIP1, PMEPA1, PMVK, PNN, PNPLA6, PNRC1, POLD4, POLE2, POLM, POLQ, POLR1G, POLR3G, POLR3K, PON2, POPDC3, PPARA, PPARG, PPCDC, PPFIBP1, PPIF, PPM1N, PPP1R15A, PPP3CC, PPP6R2, PRDM1, PRICKLE1, PRIM2, PRKAB1, PRKAG2, PRMT2, PRMT2IP, PRMT3, PRNP, PROM2, PROSER2, PRRX2, PSAT1, PSG4, PSG9, PSTK, PTGES, PTGR2, PTMS, PTN, PTOV1, PTPDC1, PTPN13, PTPRM, PUS1, PWP2, PXDC1, PXDN, PYCR3, PYROXD2, QPCT, QPRT, QTGAL, QTRT2, RAB11B, RAB32, RAB38, RAB3B, RAB3IL1, RAD18, RAD51AP1, RAD54L, RAE1, RAG1, RALGDS, RALGPS1, RAP1GAP2, RARRES2, RASD2, RASSF1, RASSF2, RASSF7, RBKS, RBM47, RBM6, RBMS3, RBP7, RCAN1, RECK, RETREG1, RFC3, RFWD3, RGS2, RHEX, RIGI, RILPL1, RIN1, RMC1, RMI2, RNASET2, RNF135, RNF182, RNF207, RNF212, RPGRIP1L, RPL22L1, RPP25, RPP40, RPRML, RRAGC, RRBP1, RRN3, RRP15, RRP9, RSPH3, RSRP1, RTL8C, RTTN, RUSF1, RWDD2A, S100A5, S100A8, S100A9, S100P, S1PR1, SAMD9, SAMD9L, SAMHD1, SAMTOR, SATB2, SC5D, SCFD2, SCG5, SCML2, SCN2A, SCO2, SCP2, SCRN2, SDC2, SDHAF4, SEC24D, SEC31B, SELENOM, SEMA3B, SEMA3C, SEMA6B, SERINC2, SERPINB5, SERPINE1, SERTAD4, SESN2, SFN, SFR1, SFXN2, SFXN3, SGK1, SGK2, SGO2, SGSH, SGSM2, SGSM3, SH2B3, SH3BGRL, SH3BP5L, SH3GL3, SH3PXD2A, SH3RF3, SHCBP1, SHF, SHISA2, SHLD1, SHROOM3, SIAH1, SIDT2, SIPA1L2, SIRT3, SIRT5, SKIC3, SLC10A4, SLC11A2, SLC12A8, SLC16A5, SLC1A5, SLC22A1, SLC22A15, SLC22A3, SLC24A3, SLC25A33, SLC26A11, SLC27A1, SLC2A10, SLC2A12, SLC31A1, SLC31A2, SLC35F3, SLC35G2, SLC37A4, SLC38A1, SLC38A6, SLC3A2, SLC44A3, SLC48A1, SLC4A3, SLC5A2, SLC66A1, SLC66A3, SLC7A1, SLC7A11, SLC7A5, SLC7A7, SLCO4A1, SLFN11, SLITRK5, SMAD3, SMARCA1, SMARCD3, SMC2, SMIM14, SMIM29, SMIM3, SMOC1, SMPD1, SMURF2, SNRNP70, SNX14, SNX24, SNX8, SOCS6, SOWAHC, SOX12, SP110, SPACA9, SPAG1, SPAG16, SPAG5, SPATA20, SPATA7, SPCS3, SPG7, SPIDR, SPP1, SPRTN, SPRY2, SPRY4, SPSB1, SRFBP1, SRI, SRM, SSBP2, ST6GALNAC6, STAMBPL1, STARD9, STAT1, STAU2, STBD1, STEAP1, STEAP3, STIL, STK10, STK16, STK17A, STK36, STMN3, STRIP2, STX3, STYXL1, SUGP2, SULF2, SUOX, SUSD1, SUSD5, SVIL, SYNE1, SYT16, SYTL2, TACC3, TAF4B, TAGLN, TBC1D12, TBC1D22A, TBC1D8, TBCK, TCEA3, TCEAL4, TCEAL6, TCF19, TCF25, TCF4, TCF7, TCIM, TCN2, TCP11L1, TCTN1, TDRD3, TEX30, TFAM, TFAP2A, TFEB, TGDS, TGFB1, TGFB2, THAP10, THBD, THOC6, TIGAR, TIMM10, TIMM8A, TINAGL1, TIPARP, TIPIN, TJP2, TLE2, TM4SF1, TMCO6, TMEM101, TMEM120A, TMEM141, TMEM154, TMEM158, TMEM161B, TMEM17, TMEM170A, TMEM187, TMEM201, TMEM250, TMEM256, TMEM268, TMEM47, TMEM51, TMEM67, TMEM8B, TMOD1, TMPO, TMSB15B, TNC, TNFAIP8, TNFRSF10A, TNFSF10, TNNT1, TNRC6B, TNS2, TNS3, TOP2B, TOP6BL, TPBG, TPD52L1, TPM1, TPPP, TRAF6, TRHDE, TRIB3, TRIM13, TRIM21, TRIM22, TRIM25, TRIM36, TRIM52, TRIM6-TRIM34, TRMT6, TRPM4, TRPS1, TRPV1, TSEN15, TSHZ1, TSHZ3, TSLIG2, TSNAXIP1, TSPAN1, TSPAN12, TSPAN13, TSPYL4, TSTD1, TTC23, TTC3, TTC32, TTC8, TTF2, TTLL5, TUBA1A, TUBA4A, TUT4, TWIST2, TXNIP, TXNRD2, UBASH3B, UBE3C, UBIAD1, UBR4, UBXN8, UCP2, UGCG, ULBP2, ULK1, UNC45A, UNC5CL, UPRT, URB2, USP20, USP31, USP54, UTP15, VAV1, VCAN, VEGFA, VEGFC, VMA12, VPS36, VPS37D, VPS39, VPS9D1, VRK1, WARS2, WDR19, WDR35, WDR53, WDR54, WDR76, WDR77, WDR91, WDTC1, WFDC2, WIPI1, WNK4, WNT5A, WSB1, WWTR1, XAF1, XPO4, YBX2, YPEL2, YPEL5, ZBTB20, ZBTB21, ZBTB22, ZC3H12A, ZC3H12C, ZC3H8, ZCCHC2, ZDBF2, ZFAND2A, ZFHX4, ZFP2, ZFP28, ZFP3, ZFP30, ZFP82, ZFTRAF1, ZHX2, ZKSCAN1, ZMYM3, ZNF117, ZNF135, ZNF200, ZNF22, ZNF239, ZNF248, ZNF25, ZNF251, ZNF256, ZNF257, ZNF267, ZNF280B, ZNF280C, ZNF280D, ZNF300, ZNF302, ZNF320, ZNF331, ZNF337, ZNF350, ZNF362, ZNF395, ZNF418, ZNF439, ZNF469, ZNF470, ZNF473, ZNF493, ZNF497, ZNF512B, ZNF518A, ZNF565, ZNF570, ZNF571, ZNF580, ZNF586, ZNF610, ZNF629, ZNF652, ZNF669, ZNF670, ZNF692, ZNF697, ZNF76, ZNF789, ZNF83, ZNF85, ZNF850, ZNF862, ZNF883, ZPR1, ZSCAN2, ZSCAN26, ZSCAN31, ZWILCH

Column: pone.0027355.s005.xls-SKBR3_Genes-Unnamed_3
Genes (145): ABCA3, ACSF2, ACSL5, ADGRL2, ADIRF, AEN, ALDH1A3, AMACR, ANXA2R, ARHGEF6, ASS1, AUNIP, BBS12, BCL11A, BEND6, BTBD2, C11orf52, C3orf52, CABLES1, CACHD1, CALCOCO1, CAND2, CCNA1, CCND1, CD9, CD99L2, CDC25A, CDCP1, CDH13, CHST11, CMPK2, CRIP2, CTNNBIP1, CYP27C1, DNAL4, EFEMP2, ELFN2, ELL2, F12, FANCE, FANK1, FIGNL1, FOSL1, GAA, GADD45A, GCH1, GCNT1, GLIPR2, GSDMB, GSTT1, HBEGF, HCFC1R1, HGSNAT, HMGA1, HOOK2, HSD17B6, HSF2BP, HTRA1, IFI27, IFI44, IFI6, IGDCC4, IL32, IL6, IRAK2, ISG15, ITPR1, IVNS1ABP, KIF12, KRT81, LAMC2, LIF, LIN9, LRIG3, LRRC27, MAGEB2, MAGEH1, MAL2, MB21D2, MEGF9, MEIS1, MMP13, MOSPD3, MPV17L, MRAP2, MT1F, NEMP1, NFE2L3, NIPAL3, NIPSNAP1, NPNT, NREP, NUDT15, ORC6, PAQR7, PCDHB14, PCDHB2, PDCD4, PEX11G, PF4V1, PKMYT1, PLAT, PLAUR, PMEPA1, POLR3G, PSG9, PYROXD2, QPCT, QPRT, RASSF2, RBKS, RBP7, RGS2, RHEX, RMI2, RPP25, SCN2A, SERPINB5, SFN, SGSH, SH3BGRL, SHF, SLC10A4, SLC27A1, SLC2A10, SLCO4A1, SMIM14, SSBP2, STAMBPL1, STEAP1, SULF2, SUSD1, TAF4B, TIGAR, TINAGL1, TMEM101, TMEM47, TNS3, TPD52L1, TRPS1, TSPAN1, URB2, XAF1, ZNF850, ZSCAN31

Column: pone.0027355.s005.xls-SKBR3_Genes-Unnamed_6
Genes (499): ABCA3, ABTB3, ACSF2, ACSL5, ADAMTS5, ADGRG1, ADGRG6, ADGRL2, ADIRF, ADRB2, ADTRP, AEN, AFP, AGO2, AGPAT3, AHNAK2, AKAP12, AKR1B15, ALDH1A3, ALG10, ALPK1, AMACR, ANXA2R, APOBEC3B, ARHGAP11A, ARHGAP42, ARHGEF39, ARHGEF6, ARL15, ARLN, ARMCX3, ASB13, ASB8, ASS1, ATAD2, ATF5, ATP6V0A2, ATP6V0A4, ATXN1, AUNIP, B4GALNT1, BAMBI, BATF3, BBS12, BBS2, BCKDHA, BCL11A, BDH1, BEND6, BPHL, BTBD2, BTG3, BTN3A1, BTN3A2, BUB1, C11orf52, C1RL, C2orf81, C3orf52, CABLES1, CACHD1, CALCOCO1, CAND2, CAPN1, CBLN2, CBY1, CCDC125, CCDC28A, CCDC92, CCL26, CCN2, CCNA1, CCNA2, CCND1, CCP110, CCT6B, CD83, CD9, CD99L2, CDC25A, CDCA5, CDCA8, CDCP1, CDH13, CDH16, CDK19, CDKN2C, CDKN2D, CELSR2, CENPE, CENPI, CENPL, CFAP263, CFAP96, CFB, CHLSN, CHST11, CLDN1, CLDN14, CLHC1, CLIP3, CMPK2, CNOT6L, CNTNAP1, COA7, COQ5, CPA4, CRIP2, CRISPLD2, CROT, CRYL1, CRYZL1, CSTPP1, CTNNBIP1, CTPS1, CTSV, CTXN1, CXCL2, CXCL8, CXXC5, CYFIP2, CYP27C1, CYP2U1, CYRIA, DCDC2, DDIAS, DDX11, DDX21, DECR1, DGKI, DGLUCY, DIAPH2, DNAJB13, DNAJC25, DNAL4, DORIP1, DPYD, DSCC1, DUSP4, DYNC2LI1, DYNLT2B, DZIP1, E2F1, E2F8, EBF4, EBP, EEF1AKMT1, EFCAB7, EFEMP2, EFHD1, EFNA4, EID3, ELFN2, ELL2, ELOVL6, EML1, ENDOD1, ENG, EPHA2, EPHA4, ERCC6L, ERI3, ESPL1, ETFRF1, ETV2, EYA4, F12, FAM229B, FAM234B, FAM89B, FANCA, FANCE, FANK1, FBLN2, FBRSL1, FBXO43, FEN1, FIGNL1, FKBP7, FMNL1, FOSL1, FOXO4, FOXS1, FTH1, FZD2, GAA, GADD45A, GAN, GAREM2, GCH1, GCNT1, GGPS1, GLIPR2, GLT8D2, GMPR2, GPR3, GPRC5C, GRAMD4, GSDMB, GSTO2, GSTT1, GULP1, H2AC16, H2BC12, HACD4, HAS3, HAUS8, HBEGF, HBP1, HCFC1R1, HDAC4, HGSNAT, HMGA1, HNF1B, HOOK2, HOXA13, HOXB8, HOXD9, HROB, HSD17B11, HSD17B6, HSF2BP, HTRA1, HYCC1, IFI27, IFI44, IFI6, IFT52, IFT74, IGDCC4, IGFBP5, IGIP, IL32, IL6, IMMP2L, INHBA, INPP5F, IPPK, IRAK2, ISG15, ITGB2, ITPR1, ITPRIP, IVNS1ABP, KCTD21, KDM5B, KIF12, KLHDC3, KLHDC9, KNL1, KNTC1, KRCC1, KRT81, KRT86, LACTB2, LAMC2, LCAT, LIAT1, LIF, LIN9, LNPEP, LRIG3, LRRC27, LRRN1, LTBP2, LUM, LYAR, MAGEB2, MAGED1, MAGED2, MAGEH1, MAL, MAL2, MANEAL, MARCKS, MASTL, MB21D2, MCM4, MECOM, MEGF9, MEIOB, MEIS1, METTL9, MFAP5, MIS18A, MISP, MLLT3, MMP13, MOSPD3, MPV17L, MRAP2, MT1F, MTBP, MVP, MXD1, MXRA5, MYC, MYL5, MYL6B, MYO5C, NATD1, NDRG3, NEIL1, NEMP1, NFE2L3, NIPAL3, NIPSNAP1, NMRK1, NOP16, NPNT, NR2F2, NREP, NT5DC2, NT5E, NTNG2, NUAK2, NUDT15, NUF2, NUP155, ODC1, ORC6, PACS2, PADI3, PANX2, PAQR7, PATJ, PAX8, PCDHB10, PCDHB13, PCDHB14, PCDHB2, PCDHB7, PCLO, PCMTD1, PCOLCE2, PDCD4, PDE6D, PDSS1, PEG10, PEX11G, PEX2, PEX39, PF4V1, PHF21A, PIGZ, PIH1D2, PIK3C2B, PKIA, PKMYT1, PLAC8L1, PLAT, PLAUR, PLK4, PLSCR4, PMEPA1, PNRC1, POLE2, POLQ, POLR1G, POLR3G, PPARA, PPIF, PRDM1, PSG4, PSG9, PSTK, PTGR2, PTPN13, PUS1, PWP2, PYROXD2, QPCT, QPRT, RAB38, RAD54L, RALGPS1, RASD2, RASSF1, RASSF2, RBKS, RBMS3, RBP7, RFC3, RGS2, RHEX, RMI2, RNF207, RNF212, RPL22L1, RPP25, S100A8, S100A9, SAMD9L, SAMTOR, SCML2, SCN2A, SCRN2, SDHAF4, SEC24D, SEC31B, SELENOM, SERPINB5, SFN, SGK1, SGK2, SGSH, SH3BGRL, SH3GL3, SHF, SLC10A4, SLC16A5, SLC1A5, SLC22A1, SLC24A3, SLC27A1, SLC2A10, SLC31A2, SLC7A11, SLCO4A1, SMIM14, SMIM3, SOX12, SPACA9, SPAG16, SPAG5, SPCS3, SPP1, SPRY2, SPRY4, SRI, SSBP2, STAMBPL1, STAU2, STEAP1, STIL, STMN3, STRIP2, STYXL1, SULF2, SUSD1, SUSD5, SYTL2, TACC3, TAF4B, TBC1D22A, TBCK, TCEA3, TCF4, TCN2, TFEB, TIGAR, TINAGL1, TJP2, TMEM101, TMEM170A, TMEM187, TMEM47, TMEM8B, TNFSF10, TNS3, TPD52L1, TRPM4, TRPS1, TSNAXIP1, TSPAN1, TXNIP, UBASH3B, UBIAD1, ULBP2, UNC5CL, UPRT, URB2, VPS37D, WARS2, WDR77, WDTC1, WIPI1, WNK4, WWTR1, XAF1, YPEL5, ZBTB20, ZFAND2A, ZFP30, ZMYM3, ZNF117, ZNF135, ZNF239, ZNF280C, ZNF473, ZNF512B, ZNF570, ZNF610, ZNF697, ZNF850, ZNF883, ZPR1, ZSCAN2, ZSCAN31

Column: pone.0027355.s005.xls-SKBR3_Genes-Unnamed_10
Genes (797): AASDH, ABCA3, ABLIM1, ABTB3, ACAD11, ACADSB, ACADVL, ACER3, ACOT13, ACSF2, ACSL5, ACSS2, ADAMTS5, ADAMTS9, ADCK1, ADGRA2, ADGRE1, ADGRG6, ADGRL2, ADIRF, ADRB2, AEN, AFP, AGGF1, AGO2, AGPAT3, AGPAT5, AHNAK2, AIG1, AKAP12, AKR1A1, ALAS1, ALDH1A3, ALDH5A1, ALDH7A1, ALG10, AMACR, AMN1, ANGPTL4, ANTXR2, ANXA2R, APOBEC3B, APOL1, APOM, ARHGAP19, ARHGAP42, ARHGEF17, ARHGEF26, ARHGEF39, ARHGEF6, ARL5B, ARLN, ARMH4, ASB13, ASIC1, ASS1, ATP10A, ATP6V1E2, ATP9A, ATXN1, AUNIP, AURKB, BABAM2, BAMBI, BARD1, BATF3, BBS12, BBS2, BCKDHA, BCKDHB, BCL11A, BDH1, BEND6, BMAL2, BNIP3L, BPHL, BPTF, BRIX1, BST2, BTBD2, BTG3, BTN3A1, BTN3A2, BUB1, C11orf52, C17orf100, C18orf54, C19orf18, C20orf96, C3orf52, CABLES1, CACHD1, CACNB3, CADM1, CALB1, CALCOCO1, CALD1, CAND2, CARD8, CBY1, CCDC125, CCDC28A, CCDC86, CCDC92, CCL26, CCN2, CCNA1, CCNA2, CCND1, CCT6B, CD302, CD83, CD9, CD99L2, CDC25A, CDCA4, CDCA5, CDCA8, CDCP1, CDH13, CDK19, CDK5RAP3, CDKN1B, CDKN2AIP, CDKN2C, CDKN2D, CDS1, CELSR2, CENPI, CENPK, CENPL, CEP162, CEP290, CFAP263, CFAP69, CFB, CHD6, CHEK1, CHKB, CHLSN, CHMP2A, CHST11, CKAP2L, CLCN6, CLDN23, CLIP3, CLTCL1, CMPK2, CMTM4, CNOT6L, CNOT9, COA7, COL18A1, COL1A2, COQ10B, CPA4, CRADD, CREB3L4, CRELD1, CRIP2, CRISPLD2, CRYAB, CRYL1, CRYZL1, CSTPP1, CTHRC1, CTNNBIP1, CTPS1, CUL7, CXCL2, CXCL8, CXXC5, CYFIP2, CYP27C1, CYP2U1, CYRIA, DCAF6, DCDC2, DCLRE1B, DDAH1, DDIAS, DDX21, DDX60L, DECR1, DECR2, DENND2B, DGAT1, DGKI, DGLUCY, DHCR7, DHTKD1, DHX32, DHX33, DIAPH2, DIXDC1, DNA2, DNAAF11, DNAL4, DNASE2, DNMBP, DORIP1, DPYD, DSCC1, DUSP1, DUSP4, DYNC2LI1, DYNLT2B, DZIP1, E2F1, E2F7, E2F8, EBF4, EBP, EFCAB7, EFEMP2, EFHC1, EFHD1, EFNA1, EFNA4, EID3, EIF2AK2, EIF5, ELFN2, ELL2, ELOVL6, EML1, ENDOD1, ENG, ENGASE, EPHA2, EPHA4, EPS8L2, EPSTI1, ERCC6L, ERMAP, ERRFI1, ESCO2, ETFRF1, ETS1, ETV2, ETV5, EVL, EYA4, EZH1, F12, FADS2, FAM114A1, FAM229B, FAM234A, FAM234B, FAM89B, FAM8A1, FANCE, FANK1, FBXW9, FCSK, FEN1, FGFBP1, FHDC1, FIGNL1, FKBP1A, FKBP7, FMNL1, FNDC1, FOLR1, FOSL1, FOXQ1, FTH1, FUT4, FZD2, GAA, GADD45A, GALNS, GALNT3, GAN, GCC2, GCH1, GCLM, GCNT1, GGPS1, GINS2, GIP, GJA1, GLIPR2, GLRB, GLS, GLT8D2, GMPR2, GNAZ, GOLGA2, GOLGA8A, GOLGB1, GPR3, GPRC5C, GPX4, GRAMD4, GRPEL1, GSDMB, GSE1, GSTA4, GSTO2, GSTT1, GTSE1, H2AC16, H2BC12, HAUS2, HAUS8, HBEGF, HBP1, HCFC1R1, HDAC4, HGSNAT, HMGA1, HMGA2, HMGCS1, HNF1B, HOOK2, HOXA13, HOXB3, HOXB8, HOXD9, HROB, HS1BP3, HSD17B11, HSD17B6, HSD17B8, HSF2BP, HTRA1, HYCC1, ID2, IDH2, IFI27, IFI35, IFI44, IFI6, IFIH1, IFIT1, IFT172, IFT74, IFT80, IFT88, IGDCC4, IL32, IL6, INHBA, INPP4B, INPP5F, INSIG1, IPPK, IRAK2, IRF7, IRF9, ISG15, ITPR1, ITPRIP, IVNS1ABP, KCNMB4, KCTD1, KCTD5, KDM5B, KIAA0319L, KIAA0513, KIF12, KIFC2, KIT, KIZ, KLHDC3, KRCC1, KRT80, KRT81, LAMC2, LAP3, LETM2, LFNG, LIF, LIN9, LNPEP, LRIG3, LRR1, LRRC17, LRRC27, LRRC37A3, LRRC8C, LUM, LXN, LYAR, MAGEB2, MAGED1, MAGED2, MAGEH1, MAK16, MAL2, MAN2A1, MANBA, MANEAL, MAP3K1, MAP9, MARCKS, MASTL, MATCAP1, MATN3, MB21D2, MBOAT1, MBTPS1, MCCC1, MCFD2, MCM4, MECOM, MED11, MED24, MEGF9, MEIOB, MEIS1, MFAP3L, MFAP5, MIS18A, MLLT3, MLLT6, MLX, MLYCD, MMP13, MOCOS, MON2, MOSPD3, MOXD1, MPDZ, MPI, MPP1, MPPE1, MPV17L, MRAP2, MSMO1, MT1F, MTBP, MTERF2, MTFP1, MTHFSD, MUC1, MVD, MVP, MXD1, MXRA5, MYC, MYD88, MYL5, MYL6B, MYO5C, NADSYN1, NATD1, NAV1, NCEH1, NDST1, NEMP1, NFE2L3, NFIA, NFIB, NFKBIA, NHSL3, NINL, NIP7, NIPAL3, NIPSNAP1, NLRX1, NMRK1, NOC3L, NOCT, NOP16, NPNT, NRBP2, NREP, NT5DC3, NT5E, NTPCR, NUAK2, NUCB1, NUDT15, NUF2, NUMA1, NUP155, NUP35, NXT2, OCEL1, ODAD2, ODAD4, ODC1, OLFML2A, OLFML3, ORC6, OSBPL2, OSBPL3, OSBPL5, P2RX4, PAK1IP1, PANX1, PANX2, PAQR3, PAQR7, PAQR8, PARP12, PATJ, PAX8, PCDHB10, PCDHB13, PCDHB14, PCDHB2, PCDHB7, PCED1B, PCLO, PCMTD1, PCOLCE2, PDCD4, PDE12, PDSS1, PDZK1IP1, PEG10, PEX11G, PEX2, PEX39, PF4V1, PFKL, PGAP3, PHF21A, PHLDB1, PHOSPHO2, PHYKPL, PIK3C2B, PILRB, PIM3, PINX1, PITPNC1, PKIA, PKMYT1, PLAC8, PLAT, PLAU, PLAUR, PLK1, PLK4, PLSCR4, PM20D1, PMAIP1, PMEPA1, PNPLA6, PNRC1, POLE2, POLM, POLR1G, POLR3G, PPARA, PPARG, PPFIBP1, PPIF, PPP1R15A, PRDM1, PRICKLE1, PRIM2, PRKAG2, PRMT2, PSG9, PSTK, PTGES, PTGR2, PTOV1, PTPN13, PTPRM, PYROXD2, QPCT, QPRT, QTRT2, RAB11B, RAB32, RAB38, RAB3B, RAD18, RAD51AP1, RAG1, RALGDS, RALGPS1, RARRES2, RASSF1, RASSF2, RBKS, RBMS3, RBP7, RECK, RETREG1, RFC3, RFWD3, RGS2, RHEX, RIGI, RIN1, RMI2, RNASET2, RNF135, RNF182, RNF212, RPGRIP1L, RPL22L1, RPP25, RPP40, RRP9, RSPH3, RSRP1, RUSF1, RWDD2A, S100A8, S100A9, SAMHD1, SAMTOR, SATB2, SCFD2, SCML2, SCN2A, SCRN2, SDC2, SDHAF4, SEMA3B, SEMA3C, SEMA6B, SERPINB5, SFN, SFR1, SGK1, SGO2, SGSH, SGSM2, SGSM3, SH2B3, SH3BGRL, SH3GL3, SH3RF3, SHCBP1, SHF, SIDT2, SIPA1L2, SIRT3, SIRT5, SLC10A4, SLC16A5, SLC1A5, SLC22A1, SLC22A3, SLC25A33, SLC26A11, SLC27A1, SLC2A10, SLC31A2, SLC35G2, SLC44A3, SLC5A2, SLC66A3, SLC7A11, SLCO4A1, SMAD3, SMARCA1, SMIM14, SMIM3, SMURF2, SNX8, SOX12, SP110, SPACA9, SPAG16, SPATA20, SPATA7, SPCS3, SPP1, SPRTN, SPRY2, SPRY4, SRFBP1, SRM, SSBP2, ST6GALNAC6, STAMBPL1, STAU2, STEAP1, STIL, STK36, SULF2, SUOX, SUSD1, SUSD5, SYTL2, TAF4B, TBC1D22A, TBCK, TCEA3, TCEAL6, TCF25, TCF4, TCN2, TCTN1, TEX30, TFAM, TFAP2A, TGFB2, THOC6, TIGAR, TIMM8A, TINAGL1, TIPARP, TIPIN, TJP2, TMEM101, TMEM120A, TMEM17, TMEM170A, TMEM187, TMEM250, TMEM47, TMEM8B, TMSB15B, TNFRSF10A, TNFSF10, TNRC6B, TNS3, TOP6BL, TPD52L1, TRAF6, TRHDE, TRIM13, TRIM21, TRIM6-TRIM34, TRMT6, TRPM4, TRPS1, TSHZ1, TSPAN1, TSPAN12, TTC3, TTC8, TWIST2, TXNIP, UBASH3B, UBE3C, UBIAD1, UGCG, ULBP2, ULK1, URB2, USP20, UTP15, VAV1, VCAN, VEGFC, VPS37D, VPS39, VPS9D1, VRK1, WARS2, WDR19, WDR77, WDTC1, WIPI1, WWTR1, XAF1, YPEL2, ZBTB20, ZBTB22, ZC3H12C, ZFAND2A, ZFHX4, ZFP2, ZFP28, ZFP82, ZKSCAN1, ZMYM3, ZNF200, ZNF22, ZNF239, ZNF248, ZNF25, ZNF256, ZNF257, ZNF267, ZNF280C, ZNF362, ZNF395, ZNF439, ZNF470, ZNF473, ZNF512B, ZNF570, ZNF610, ZNF652, ZNF670, ZNF697, ZNF76, ZNF83, ZNF85, ZNF850, ZPR1, ZSCAN2, ZSCAN31, ZWILCH
